Paper: PMC11164498
Gene lists read by software from the paper's tables and supplementary files (Rummagene). Names were converted to human gene symbols, whatever the organism studied; row order is not kept.

Column: aging-16-205834-s006.xlsx-Sheet1-Supplementary_Table_6_STRING_analysis_results_file; aging-16-205834-s006.xlsx-Sheet1-Unnamed_1
Genes (226): COL5A2, HLA-DQB2, FLNC, TPX2, CCL2, CD248, CCNA2, PIMREG, PBK, CDK1, ISG15, NUSAP1, CHI3L1, POSTN, ARC, NUF2, IGFBP2, COL4A2, DTL, CHAF1B, CFH, PLK4, VCAM1, LAMB1, CD44, ECT2, B3GNT7, SOCS3, PDPN, THBS1, EGFR, EGR1, PTPRC, NR4A3, CTHRC1, PLAU, CDC20, FLNA, ADAMTS15, HLA-DQA2, PRC1, SERPINH1, CYP1B1, C1R, CFI, VEGFA, RRM2, OAS1, C2, COL1A1, MSN, SOCS2, C5AR1, SERPINE1, TAGLN2, LAMA2, RSAD2, MMP14, CD22, IGFBP3, NAMPT, VIM, HSPG2, COL6A2, NNMT, ARHGAP11A, TYMP, CRLF1, KIF20A, MBP, SRPX2, RUNX1, FZD6, FPR3, CAV2, SAA1, FBLN5, DES, CENPF, CDK2, TACC3, LIF, OAS2, OAS3, SMC4, MYBL2, SHCBP1, PLAUR, BUB1, FOXM1, F13A1, HLA-DOA, TROAP, FOSL1, CXCL1, MET, SGO2, NCAPG, SCIN, CTSC, KIFC1, S100A11, SERPING1, COL3A1, HELZ2, TNC, IBSP, HLA-DPA1, FYB1, ACTN1, HLA-DPB1, CENPU, ITGA3, S100A8, COL1A2, ANXA1, ICAM1, HLA-DRB5, CCNB1, GBP1, LMNB1, COL4A1, PCLAF, HLA-DRA, COL14A1, MYOF, PCOLCE, MELK, TFPI, PLSCR1, MMP9, FCGR3A, F3, PLAT, SPP1, SPRY1, TYMS, MX1, AURKB, LAMC1, C3, MKI67, CLCF1, GLIPR1, TOP2A, MAG, KIF18B, KIF4A, ASF1B, UBE2C, OGN, CDK6, FN1, C1S, TIMP1, S100A4, ANGPT1, SKA3, FBLIM1, GTSE1, IL1R1, CIITA, NID2, STAT1, PTTG1, CCL5, LUM, KIF11, CXCL10, S100A9, FPR1, TRIP13, KIF15, IFI6, NEK2, SDC1, BIRC5, SPRY4, IQGAP1, TUBA1C, AURKA, COL5A1, CAV1, CXCL8, GADD45A, KIF2C, WEE1, BUB1B, IL13RA2, ITGA2, HLA-DQB1, PTX3, CDKN3, LTBP1, TGIF1, G0S2, FMOD, PDGFD, GBP2, ADAMTS1, TK1, PDLIM1, ITGA5, CD74, CDC45, OIP5, TNFAIP6, CMPK2, IL1RAP, ANXA2, RAD51AP1, IRF1, TUBB6, NCAPH, LOXL2, ANGPT2, CDCA8, CCDC8, CDKN2C, HJURP, HLA-DRB1, DPYD, NDC80, CCNB2, AHR, HLA-DQA1
